Gene lists read by software from the paper's tables and supplementary files (Rummagene). Names were converted to human gene symbols, whatever the organism studied; row order is not kept.

Genes (2198): A4GNT, AAGAB, AAR2, AATF, ABCA1, ABCF1, ABHD17A, ABHD17B, ABT1, ACAA1, ACAA2, ACAT2, ACO2, ACOT7, ACP1, ACTB, ACTG1, ACTR1A, ACVR1B, ADAM8, ADAMTS15, ADAP1, ADAR, ADD1, ADGRA2, ADGRE5, ADGRG5, ADIPOR1, ADM, ADNP2, ADRA2B, ADRM1, AEN, AFAP1L2, AFG3L2, AGBL2, AGBL5, AGMAT, AGR2, AGR3, AHCY, AHNAK, AHR, AIF1, AK3, AKAP8L, AKIRIN1, AKIRIN2, ALAS1, ALDOA, ALG2, ALKBH5, ALYREF, AMER1, ANAPC15, ANGPTL8, ANKFN1, ANP32A, ANP32B, ANXA1, ANXA11, ANXA8L1, AP2A1, AP3S1, APELA, APH1A, APOA4, APOA5, APOBEC3C, APOBR, AQP9, ARC, ARF1, ARF3, ARF4, ARF5, ARF6, ARHGAP4, ARHGDIA, ARHGDIB, ARID3B, ARK2N, ARL4C, ARL5B, ARL8A, ARL8B, ARPC2, ARPC3, ARPC5L, ARRB2, ARRDC3, ARSI, ASB15, ASB2, ASIC1, ASMTL, ASPHD2, ASTL, ATAD3A, ATF3, ATF4, ATF5, ATG13, ATP11A, ATP1A1, ATP1B3, ATP2A3, ATP2B1, ATP5F1A, ATP5F1B, ATP5F1C, ATP5F1D, ATP5F1E, ATP5MC1, ATP5MC2, ATP5ME, ATP5MG, ATP5MJ, ATP5PO, ATP6AP1, ATP6V0D1, ATP6V1F, ATP6V1G1, ATP6V1H, ATXN1L, ATXN2L, ATXN7L3, AUP1, AURKAIP1, AZIN1, B2M, B3GNT2, B3GNT5, B3GNT7, B4GALT1, B4GALT5, BACH1, BAG1, BAG3, BAG4, BAG6, BAIAP3, BARHL1, BASP1, BAX, BAZ2A, BBLN, BCCIP, BCL2A1, BCL2L2-PABPN1, BCL3, BCL6, BCL6B, BCL7B, BCOR, BEX3, BHLHE22, BHLHE40, BIRC3, BLTP3B, BMF, BNIP1, BRD2, BRF2, BRI3, BRK1, BRMS1, BRPF1, BSG, BTBD3, BTF3, BTG1, BTG2, BUD23, BUD31, BZW1, BZW2, C10orf120, C10orf62, C12orf57, C12orf75, C14orf180, C16orf78, C18orf21, C19orf33, C19orf53, C19orf84, C1GALT1, C1QBP, C1QTNF7, C1QTNF9B, C1orf122, C2orf66, C3orf38, C4orf46, C7orf33, C8orf33, C9orf78, CACNA1A, CACUL1, CALCOCO2, CALHM4, CALM1, CALM3, CALML5, CALR, CALU, CAMK1D, CAMK2N1, CAMKV, CANX, CAPN1, CAPNS1, CAPZB, CARD18, CARM1, CATSPERZ, CBX4, CCDC12, CCDC124, CCDC141, CCDC185, CCDC28B, CCDC50, CCDC59, CCDC69, CCDC71L, CCDC85C, CCK, CCL2, CCL21, CCL3, CCL3L1, CCL3L3, CCL4, CCL4L2, CCL5, CCN1, CCNA1, CCND1, CCND2, CCNI, CCNK, CCNY, CCNYL1, CCSAP, CCT7, CCT8, CD177, CD1B, CD1E, CD248, CD276, CD28, CD300E, CD33, CD48, CD55, CD6, CD63, CD68, CD69, CD7, CD70, CD82, CD83, CDC123, CDC34, CDC37, CDC42, CDC42EP3, CDC42SE1, CDC42SE2, CDC73, CDCA7, CDK12, CDK2AP1, CDK7, CDKN1A, CDKN1B, CDKN2B, CDKN2D, CDS2, CDT1, CDV3, CDYL, CDYL2, CEBPB, CEBPD, CEBPG, CEND1, CENPH, CEP85L, CFAP100, CFAP126, CFAP77, CFDP1, CFL1, CFL2, CGAS, CGB8, CH25H, CHCHD2, CHCHD3, CHD1L, CHD4, CHFR, CHI3L1, CHLSN, CHMP2A, CHMP2B, CHMP4B, CHRAC1, CHRM4, CHRNA3, CHST1, CHST7, CHSY3, CIAPIN1, CILP2, CIMAP1B, CIMAP1C, CIRBP, CITED4, CKM, CLCA4, CLCF1, CLDN6, CLDND2, CLEC2B, CLEC7A, CLIC1, CLIC4, CLIP2, CLP1, CLPP, CLRN3, CLTA, CLTB, CMTM3, CMTM6, CNN2, CNN3, CNOT11, CNOT12, CNP, CNPY3, CNR2, COL1A2, COL4A5, COL6A1, COL6A2, COL9A2, COPE, COPS2, COPS3, COPS6, COQ10B, CORO1A, CORO1C, COTL1, COX4I1, COX5A, COX5B, COX6A1, COX6B1, COX6B2, COX6C, COX7B, COXFA4, CP, CPEB4, CPHXL, CPNE7, CPSF1, CPSF6, CPZ, CREB5, CRELD2, CRTAM, CRYAB, CRYBB1, CRYBB2, CS, CSDE1, CSF1, CSF2, CSGALNACT1, CSGALNACT2, CSN1S1, CSNK1A1, CSNK2B, CSRNP1, CT45A2, CT47A2, CT47A9, CTDNEP1, CTDP1, CTDSPL2, CTNNB1, CTRC, CTSD, CTSW, CUEDC2, CUTA, CWC15, CXCL1, CXCL10, CXCL13, CXCL2, CXCL3, CXCL8, CXCR3, CXXC5, CXorf65, CYB5R2, CYBA, CYC1, CYCS, CYLD, CYP24A1, CYP27C1, CYP2F1, CYP8B1, CYRIB, CYTIP, DAP3, DAPL1, DAZ4, DAZAP1, DBF4, DBI, DBN1, DBX1, DCP1A, DCTN1, DCUN1D1, DCUN1D5, DCX, DDA1, DDAH2, DDB1, DDI1, DDIT3, DDOST, DDX19B, DDX21, DDX28, DDX3Y, DDX49, DDX6, DEDD, DEFB113, DEFB127, DEFB129, DEFB4A, DEGS1, DENND1C, DENND3, DENND5A, DENND6B, DENR, DERL2, DHCR24, DHCR7, DIS3, DLD, DLGAP4, DLX2, DMAC2, DMP1, DMRT3, DNAAF19, DNAJA1, DNAJB1, DNAJB11, DNAJB4, DNAJC2, DNM2, DNMT3B, DOCK2, DOCK9, DOK2, DPF1, DPP3, DPP9, DR1, DRAP1, DSEL, DSG4, DTD1, DUS1L, DUSP10, DUSP12, DUSP2, DUSP4, DUSP5, DUSP8, DVL2, DYNC2I2, DYRK2, EAF1, EBF4, EBP, ECE1, EDEM1, EDF1, EDIL3, EDN3, EEF1A1, EEF1D, EEF2, EEPD1, EFHD2, EFNA5, EGR2, EGR3, EGR4, EHD1, EI24, EIF1, EIF1AY, EIF1B, EIF2AK1, EIF2B2, EIF3C, EIF3D, EIF3G, EIF3H, EIF3I, EIF3K, EIF3L, EIF3M, EIF4A3, EIF4EBP2, EIF4G2, EIF4H, EIF5, EIF5A, EIF5A2, EIF5AL1, EIF6, ELF1, ELF4, ELL2, ELOA, ELOB, ELOC, ELOVL5, ELP5, EMC3, EMC8, EMD, EMILIN1, EMP3, EMX1, ENO1, ENSA, ENY2, EPB41L2, EPHB6, EPPIN-WFDC6, EPS8, EPSTI1, ERBB3, ERG28, ERGIC3, ERO1A, ERP44, ERVV-1, ESAM, ESYT2, ETF1, ETFB, ETS2, ETV4, ETV5, EXOSC6, EXOSC9, EXTL1, EZR, F11R, F12, F3, FABP5, FAM107B, FAM168B, FAM171B, FAM187B, FAM53C, FAM81B, FASN, FAU, FBLN2, FBN2, FBRS, FBXL12, FBXO11, FBXO30, FBXO33, FBXO34, FBXO45, FBXW5, FCER1G, FDFT1, FDX1, FEM1A, FEM1C, FERMT3, FEV, FEZ1, FGF6, FGFR1, FGR, FHAD1, FHDC1, FHL3, FIBP, FILIP1L, FIS1, FKBP1A, FKBP2, FKBP8, FLII, FLNA, FLNC, FLOT1, FMNL1, FNDC5, FOSL1, FOSL2, FOXA1, FOXC1, FOXD4L1, FOXD4L4, FOXJ1, FOXL1, FOXP4, FPGS, FRG1, FRS2, FSCN1, FSD1, FTH1, FTL, FUBP1, FUOM, FURIN, FXR1, FXYD1, FYTTD1, FZD8, G0S2, G3BP2, G6PD, GADD45A, GADD45B, GADD45G, GAGE12F, GAGE12H, GAGE12I, GAGE2A, GAGE2B, GAGE2D, GAGE2E, GAL3ST2, GALNT14, GALNT18, GAMT, GANAB, GAPDH, GARIN4, GARIN5B, GAS7, GATAD2A, GBP1, GBP2, GBP5, GCC1, GCH1, GDE1, GET3, GFPT2, GFUS, GGNBP2, GGT1, GHRHR, GID8, GJC1, GLIPR2, GLIS2, GLRX5, GLUD1, GLUD2, GLUL, GMDS, GMEB1, GMEB2, GMIP, GMPR2, GNA13, GNA15, GNAI1, GNAI2, GNAI3, GNAS, GNB1, GNB2, GNB4, GNG4, GNG5, GNG8, GNPTG, GOLGA6L6, GOLGA7B, GOLGA8F, GORASP2, GPATCH3, GPBAR1, GPCPD1, GPD1, GPER1, GPHA2, GPHB5, GPI, GPR132, GPR174, GPR183, GPR3, GPR31, GPR6, GPR84, GPS1, GPSM3, GPX1, GPX4, GPX7, GRB2, GREB1L, GRIFIN, GRIK5, GSG1L2, GSK3A, GSR, GSTM1, GSTP1, GTF2B, GTF2F2, GTF3A, GTF3C4, GTF3C6, GTPBP4, GUCD1, GUK1, GUSB, GYG1, GYPC, GZF1, H1-10, H1-2, H1-3, H1-4, H1-6, H2AB1, H2AC20, H2AJ, H2AZ1, H2BC12, H3-3B, H3-5, H3C14, HAPLN4, HAPSTR1, HAS1, HAS2, HAT1, HAVCR2, HBEGF, HBG1, HBG2, HCAR1, HCAR3, HCK, HCST, HDAC1, HDAC3, HDGF, HDIP1, HECA, HERPUD1, HEXIM1, HHLA1, HIC1, HIC2, HIF1A, HIGD2A, HIVEP1, HLA-A, HLA-B, HLA-G, HLX, HMCES, HMCN2, HMG20B, HMGA1, HMGB2, HMGB3, HMGCR, HMGCS1, HMGN2, HMGN3, HMGXB4, HNRNPA0, HNRNPAB, HNRNPC, HNRNPD, HNRNPDL, HNRNPH2, HNRNPK, HNRNPM, HNRNPU, HNRNPUL1, HOXA1, HOXC13, HPGD, HPRT1, HRH3, HSBP1, HSP90AA1, HSP90AB1, HSP90B1, HSPA1B, HSPA2, HSPA5, HSPA9, HSPB9, HSPE1, HTATSF1, HTN1, HTN3, HTRA3, ICAM1, ICOSLG, IDH2, IDI1, IER2, IER3, IER5, IFFO2, IFI6, IFITM1, IFITM2, IFITM5, IFNA10, IFNA7, IFT57, IGF2BP3, IGFL4, IGLON5, IL10RA, IL11, IL12RB1, IL15RA, IL17RE, IL1RAP, IL1RN, IL20RA, IL21R, IL23A, IL27RA, IL2RA, IL2RB, IL2RG, IL34, IL36RN, IL3RA, IL4I1, IL6, ILF2, ILRUN, IMPDH2, ING1, ING2, INHBA, INSIG1, INSL5, INSM1, IPO5, IQCJ, IQGAP1, IRAK1, IRAK2, IRF1, IRF2BP2, IRF2BPL, IRF8, IRGQ, ISG15, ISLR2, ISX, ISY1, ITGA4, ITGAE, ITGAM, ITGAX, ITGB2, ITGB7, ITM2A, ITM2B, ITM2C, ITPKC, ITPRID2, ITPRIP, JAK3, JARID2, JDP2, JMJD6, JPH1, JPH4, JPT1, JTB, JUNB, JUND, JUP, KARS1, KAT7, KAT8, KBTBD2, KBTBD8, KCMF1, KCNF1, KCNH4, KCNJ16, KCNK4, KCNN1, KCTD10, KCTD9, KDM5D, KHDRBS1, KHSRP, KIAA0232, KIAA0408, KIF5B, KLF2, KLF3, KLF6, KLHDC7B, KLHL1, KLHL15, KLRG1, KMT2E, KPNA2, KPNA3, KPNA6, KPNB1, KPTN, KRAS, KRT222, KRT24, KRT39, KRTAP1-5, KRTAP19-5, KRTAP25-1, KRTAP26-1, KRTAP3-2, KRTAP5-2, KRTAP9-6, KYNU, LACTB, LAMP1, LAP3, LASP1, LAT2, LATS2, LAX1, LCE1F, LCN1, LCN9, LCOR, LCP1, LDHA, LDHB, LDLR, LETM1, LEUTX, LFNG, LGALS1, LGALS12, LGALS3BP, LGALS9, LHB, LHX8, LHX9, LIF, LILRA5, LIMD2, LIN28B, LMAN2, LMNA, LMNTD1, LPXN, LRATD1, LRP12, LRPAP1, LRRC4, LRRC59, LRRC8A, LSM1, LSM14A, LSP1, LST1, LTA, LTB, LTV1, LUZP1, LY6E, LYPLA1, LYPLA2, LYZL4, MAD2L1BP, MAF1, MAGOH, MAGT1, MAIP1, MAN2B1, MAP1LC3B, MAP2K2, MAP2K3, MAP3K1, MAP3K8, MAP4, MAP4K4, MAP7D1, MAPK1IP1L, MAPK6, MAPKAPK2, MAPKAPK3, MAPRE1, MARCKS, MARCKSL1, MARCOL, MARK4, MASTL, MATK, MATN3, MAX, MAZ, MBD2, MBD3L1, MCEMP1, MCRIP1, MDFI, MDH2, MED13L, MED26, MED29, MEF2A, MEF2D, METRNL, MEX3C, MFAP4, MFSD12, MFSD6, MGAT4B, MGRN1, MICAL1, MIDEAS, MIDN, MIER1, MIF, MINAR2, MIOX, MIP, MKNK2, MLF2, MLLT11, MLST8, MMP19, MMP24OS, MMP26, MMP9, MNX1, MOB1A, MOB3A, MPC2, MPDU1, MPG, MPST, MRC2, MRFAP1, MRPL11, MRPL21, MRPL23, MRPL4, MRPL44, MRPL47, MRPL55, MRPL9, MRPS15, MRPS18A, MRPS35, MSANTD3, MSC, MSGN1, MSL2, MSN, MT-ATP6, MT-ATP8, MT-CO2, MT-CO3, MT-ND1, MT-ND2, MT-ND3, MT-ND4, MT-ND4L, MT1H, MT2A, MTA1, MTA2, MTHFD2L, MTMR14, MTMR2, MTRF1L, MTX1, MUL1, MXD1, MXRA7, MYADM, MYD88, MYEOV, MYG1, MYH9, MYL11, MYL12A, MYL12B, MYL6, MYLIP, MYO1F, MYO1G, MYOG, MYRF, MZT2B, N4BP2, NAA50, NAA60, NAAA, NAB2, NABP1, NACAD, NACC1, NAMPT, NANS, NAP1L1, NAPA, NCAPH2, NCBP2AS2, NCOA4, NCR3, NDST1, NDUFA6, NDUFB10, NDUFB11, NDUFB9, NDUFS5, NDUFS6, NDUFS8, NDUFV1, NECTIN2, NEDD9, NELFE, NENF, NEU1, NEU4, NEUROG2, NEUROG3, NFATC4, NFE2L2, NFIL3, NFKB1, NFKB2, NFKBIA, NFKBIB, NFKBID, NFKBIE, NGDN, NHERF1, NHP2, NINJ1, NIP7, NIPAL4, NKG7, NKIRAS2, NKX2-8, NLGN4Y, NLRP3, NMB, NME4, NMI, NMT2, NOC2L, NOCT, NOL7, NONO, NOP10, NPLOC4, NPPB, NPPC, NPW, NQO1, NR4A3, NRARP, NRAS, NRGN, NRIP3, NSMF, NT5C1A, NTN1, NUBP1, NUCLEOLIN, NUDC, NUDT15, NUDT4, NUDT5, NUFIP2, NUP93, NUTF2, NXT1, OASL, OAZ2, OCIAD2, ODC1, OGFRL1, OLA1, OLFML3, OLIG1, OLIG2, OPA1, OPN1MW, OR10G7, OR10T2, OR1E2, OR2A25, OR2AT4, OR2D3, OR2T34, OR2T5, OR2V2, OR51I2, OR5H2, OR5M10, OR6C70, OR6C76, OR6N2, OR8K5, OR9A4, ORM1, OS9, OSGIN2, OSM, OSR2, OST4, OTUB1, OTX1, OXA1L, OXSR1, P4HB, PA2G4, PABPC1, PABPC3, PABPC4, PABPN1, PACSIN2, PAFAH1B2, PANK2, PARK7, PARP8, PARVB, PATL1, PBDC1, PBX4, PCBP1, PCDH11Y, PCDH7, PCDHA11, PCDHAC2, PDAP1, PDCD1, PDE12, PDE1A, PDE3B, PDE4A, PDE4D, PDE6G, PDE9A, PDGFA, PDIA3, PDK1, PDLIM1, PDLIM7, PEAK1, PEBP1, PELI1, PEPD, PES1, PFDN1, PFDN2, PFDN4, PFKFB3, PFKL, PFN1, PFN3, PGA3, PGAM1, PGAM4, PGAM5, PGAP6, PGD, PGK1, PGLS, PGM2L1, PGRMC1, PHB1, PHB2, PHC1, PHF13, PHF19, PHLDA1, PHLDA2, PHPT1, PIGA, PIGT, PIK3R1, PIM1, PIM2, PIM3, PIN1, PITHD1, PITPNM1, PITX1, PITX3, PKM, PKN1, PKP3, PLA2G2F, PLAA, PLAGL2, PLAU, PLAUR, PLCD3, PLEKHB2, PLEKHF2, PLEKHG2, PLEKHG3, PLEKHG5, PLEKHH3, PLEKHM2, PLEKHO1, PLEKHO2, PLIN2, PLIN3, PLK2, PLK3, PLP2, PLPP1, PLXNA1, PMAIP1, PNKD, PNRC1, POLDIP2, POLR1D, POLR1F, POLR2C, POLR2E, POLR2L, POM121, POMP, POR, POTEB3, POTEE, POU1F1, PPCDC, PPDPF, PPIAL4C, PPIB, PPIF, PPM1G, PPP1CA, PPP1CC, PPP1R14B, PPP1R15A, PPP1R15B, PPP1R2, PPP1R36, PPP2CA, PPP2R1A, PPP3R1, PPP4C, PPP4R1, PPTC7, PRAC1, PRAG1, PRAME, PRDM8, PRDX4, PRDX5, PRDX6, PRELID1, PRELID3B, PRF1, PRKAB1, PRKACA, PRKAR2A, PRKCA, PRKCSH, PRKRA, PRM1, PRM3, PRMT1, PRMT2IP, PROB1, PROSER2, PRPF31, PRPF40A, PRR13, PRR14, PRR18, PRR19, PRR20B, PRR20E, PRR23B, PRR7, PRSS56, PRSS57, PRXL2C, PSAP, PSMA1, PSMA7, PSMB1, PSMB10, PSMB2, PSMB3, PSMB4, PSMB5, PSMB6, PSMB7, PSMC3, PSMC4, PSMC5, PSMD13, PSMD2, PSMD3, PSMD4, PSMD6, PSMD7, PSMD8, PSMD9, PSME1, PSME3, PSMF1, PSPC1, PTBP1, PTDSS1, PTGER4, PTGES3, PTGES3L-AARSD1, PTGS2, PTH2, PTHLH, PTMA, PTOV1, PTP4A1, PTP4A2, PTPN1, PTPN11, PTPN14, PTPN3, PTPN6, PTPRE, PTTG1, PTX3, PTX4, PUF60, PXMP2, PYHIN1, QPRT, QRICH1, QSOX1, R3HCC1, R3HDM4, RAB11B, RAB11FIP1, RAB1A, RAB1B, RAB20, RAB25, RAB2A, RAB31, RAB32, RAB35, RAB5A, RAB5C, RAB7A, RAB8B, RABAC1, RAC1, RACK1, RAD23B, RALA, RALY, RAN, RANBP1, RANBP6, RANBP9, RAP1A, RAP2B, RAP2C, RAPGEF1, RARA, RARG, RASD1, RASD2, RASGEF1B, RASGRP4, RASL10A, RASL11A, RASSF2, RASSF5, RBCK1, RBM15, RBM15B, RBM17, RBM22, RBM3, RBM38, RBM42, RBM7, RBMS1, RBMXL1, RC3H1, RCC2, REG3G, REL, RELB, RELL1, REPIN1, RERG, RETN, RFLNB, RFWD3, RFX2, RFXANK, RGCC, RGS10, RGS2, RHBDD2, RHOA, RHOB, RHOF, RHOG, RHOH, RING1, RIOK3, RIPK2, RIT1, RNASEH1, RND1, RNF10, RNF11, RNF114, RNF126, RNF139, RNF168, RNF187, RNF19B, RNF224, RNF4, RNF7, RNPS1, ROR1, ROR2, RP9, RPE65, RPF1, RPIA, RPL10, RPL10A, RPL13A, RPL14, RPL18, RPL19, RPL23, RPL23A, RPL24, RPL26, RPL27, RPL27A, RPL28, RPL29, RPL3, RPL32, RPL35, RPL36AL, RPL37, RPL37A, RPL38, RPL4, RPL6, RPL7A, RPL8, RPLP0, RPLP1, RPLP2, RPN1, RPN2, RPS11, RPS12, RPS14, RPS15, RPS15A, RPS16, RPS19, RPS2, RPS20, RPS25, RPS27A, RPS29, RPS4Y1, RPS4Y2, RPS5, RPS6KB2, RPS7, RPS8, RPS9, RRAD, RRAS2, RTCB, RTF1, RTF2, RTL4, RTN4, RTN4RL2, RTP5, RTRAF, RUNX3, RXFP3, S100A10, S100A11, S100A12, S100A5, S100A9, S100P, S1PR1, S1PR2, SACK1B, SAMD1, SAMD14, SAMD5, SAMD8, SAMSN1, SAP18, SARAF, SART1, SAT1, SBDS, SCAND1, SCD, SCN4B, SCNM1, SCYL1, SDC2, SDCBP, SDE2, SDF4, SDHB, SDIM1, SDR42E2, SEC11A, SEC13, SEC61B, SELENOI, SELENOV, SEMA6A, SEMA7A, SENP2, SENP3, SEPHS2, SEPTIN11, SEPTIN7, SEPTIN9, SERF2, SERPINA1, SERPINE1, SERTAD1, SERTAD2, SERTM2, SESN2, SESTD1, SET, SETD1A, SF3A1, SF3A2, SF3B1, SF3B2, SF3B4, SF3B5, SF3B6, SFPQ, SFRP4, SFTA2, SFXN1, SGK1, SGTA, SGTB, SH2B3, SH2D1A, SH2D2A, SH3BGRL3, SH3BP1, SH3BP2, SH3BP5, SH3GL1, SH3GLB1, SH3PXD2B, SHH, SHISA5, SHKBP1, SHMT2, SIAH2, SIPA1L1, SIPA1L2, SLBP, SLC10A3, SLC12A2, SLC15A3, SLC25A2, SLC25A25, SLC25A3, SLC25A39, SLC25A5, SLC27A2, SLC28A1, SLC2A3, SLC2A6, SLC30A1, SLC30A2, SLC30A4-AS1, SLC35B1, SLC38A1, SLC38A11, SLC3A2, SLC43A2, SLC43A3, SLC50A1, SLC66A2, SLC6A19, SLC6A6, SLC6A8, SLC71A1, SLC75A1, SLC7A10, SLC7A5, SLFN12L, SLK, SLU7, SLURP1, SLX1A, SMAGP, SMAP2, SMARCA1, SMARCA4, SMARCB1, SMARCC1, SMARCD1, SMCR8, SMIM12, SMIM24, SMIM35, SMIM43, SMNDC1, SMPD4, SMR3B, SMS, SMURF1, SMYD2, SNAI1, SNAPC2, SND1, SNF8, SNIP1, SNN, SNRNP27, SNRPA, SNRPB, SNRPC, SNRPD2, SNRPF, SNTA1, SNU13, SNX11, SNX30, SNX9, SOAT2, SOCS1, SOST, SOWAHB, SOWAHC, SOX4, SPA17, SPACA9, SPAG6, SPAG7, SPANXN3, SPATA2, SPATA31A6, SPATA46, SPCS1, SPCS3, SPI1, SPINDOC, SPINT2, SPMIP10, SPMIP7, SPP1, SPRR1B, SPRR2G, SPRR4, SPRTN, SPRY1, SPRY2, SPRY4, SPTY2D1, SQLE, SQSTM1, SRA1, SRD5A2, SREBF1, SREBF2, SRF, SRFBP1, SRM, SRP14, SRP72, SRPRA, SRRM1, SRRT, SRSF2, SRSF9, SRY, SSBP4, SSR4, SSRP1, SSTR2, ST3GAL5, ST6GALNAC6, STAP1, STAR, STARD3NL, STARD7, STAT1, STK17B, STK24, STK26, STK38L, STK40, STOML2, STOML3, STPG3, STRA6, STRAP, STX11, STX1A, STXBP2, SUMF2, SUMO1, SUMO2, SUMO3, SURF4, SYCE3, SYF2, SYNDIG1L, SYNGR2, SYPL2, SYTL3, SZRD1, TAAR9, TACC1, TADA3, TAF13, TAF5L, TAF9, TAGAP, TAGLN2, TANK, TAP1, TAP2, TAPBP, TARBP2, TARS1, TATDN2, TAX1BP1, TBC1D1, TBCB, TBX10, TCAF2, TCEA1, TCF7, TCP1, TCTA, TEAD3, TEDDM1, TENT5A, TES, TESC, TEX13D, TEX28, TEX30, TEX55, TFB2M, TFE3, TFG, TFPI2, TGFB1, TGIF2LX, TGOLN2, THAP12, THAP2, THAP4, THBS1, THOP1, TIE1, TIFA, TIMM10B, TIMM50, TIMP1, TIPARP, TKT, TLE3, TLE4, TLE5, TLNRD1, TLX3, TM4SF19, TM4SF5, TM6SF2, TMA7, TMED2, TMED4, TMED5, TMEM120A, TMEM127, TMEM158, TMEM208, TMEM233, TMEM247, TMEM41A, TMEM50A, TMEM51, TMEM61, TMEM74B, TMIGD2, TMSB10, TMSB4X, TMSB4Y, TMX4, TNF, TNFAIP2, TNFAIP3, TNFRSF10B, TNFRSF10D, TNFRSF12A, TNFRSF18, TNFRSF21, TNFRSF4, TNFRSF9, TNFSF11, TNFSF9, TNIP1, TNIP2, TNNI1, TNNI2, TOMM22, TOMM34, TOMM40, TOPORS, TOR1AIP2, TOR2A, TOX, TOX4, TP53BP2, TP53INP1, TPI1, TPM3, TPM4, TPP1, TPPP, TPSAB1, TPSB2, TPSD1, TPT1, TRAF4, TRAFD1, TREM1, TRH, TRIB1, TRIM11, TRIM26, TRIM28, TRIM71, TRIM8, TRIR, TRMT6, TRNP1, TRPC5, TRPM5, TSC22D1, TSKU, TSPAN2, TSPAN4, TSPO2, TSPOAP1, TSPY1, TSPY4, TSR3, TSSC4, TTC39C, TTC9, TTLL10, TTLL6, TTN, TTYH3, TUBB, TUBB2A, TUBB4B, TUBB6, TUBGCP2, TUFM, TXN, TXN2, TXNDC11, TXNDC17, TYROBP, UBA2, UBA52, UBALD1, UBALD2, UBAP1, UBB, UBC, UBE2D2, UBE2D3, UBE2E1, UBE2E2, UBE2E3, UBE2I, UBE2J1, UBE2K, UBE2L6, UBE2M, UBE2N, UBE2Q1, UBE2R2, UBE2S, UBQLN1, UBXN10, UBXN2A, UBXN6, UCN3, UCP2, UFM1, UGT1A8, UGT2A2, UIMC1, ULBP2, UPB1, UPP1, UPP2, UQCC4, UQCC5, UQCRB, UQCRC1, UQCRFS1, URM1, USF3, USP17L11, USP17L12, USP17L21, USP17L26, USP17L5, USP22, USP3, USP38, USP39, USP5, USP9Y, UTP11, UTY, VAMP1, VAPA, VASP, VAT1, VDAC1, VEGFA, VENTX, VHL, VIM, VMA12, VMP1, VOPP1, VTCN1, WARS1, WBP11, WDFY1, WDR1, WDR26, WDR49, WFDC5, WHAMM, WNK4, WNT1, WNT10B, WT1, WTAP, XBP1, XCL1, XIRP1, XPNPEP1, XRCC6, YBX1, YKT6, YME1L1, YOD1, YPEL4, YTHDF2, YTHDF3, YWHAE, YWHAG, YWHAH, YWHAQ, YWHAZ, YY1AP1, ZAP70, ZBTB10, ZBTB2, ZBTB21, ZBTB39, ZBTB43, ZBTB5, ZBTB8B, ZC3H12A, ZC3H15, ZC3HAV1, ZCCHC2, ZCCHC24, ZCCHC3, ZCRB1, ZDHHC11B, ZDHHC18, ZDHHC20, ZDHHC3, ZFP36, ZFP36L1, ZFP42, ZFP91, ZFPL1, ZFR, ZFR2, ZFY, ZIM3, ZMAT2, ZNF267, ZNF281, ZNF296, ZNF317, ZNF35, ZNF385A, ZNF408, ZNF428, ZNF451, ZNF513, ZNF551, ZNF574, ZNF593, ZNF622, ZNF639, ZNF668, ZNF669, ZNF687, ZNF689, ZNF703, ZNF777, ZNF787, ZNF805, ZNF831, ZNHIT3, ZNRD2, ZPR1, ZRANB1, ZYX
Column: elife-73040-supp3.xlsx-Over_expressed_genes-Gene_Name
Caption: DEGs in HSPCs from JMML patients, compared to the healthy donor HSPCs (Figure 5A, **Supplementary file 3**)  List of differentially expressed genes (DE) in JMML patient vs. normal bone marrow derived HSPCs

Paper: PMC9119675 (part 1 of 2)
